Paper: PMC11228449
Source: Rummagene, which extracts columns of genes from supplementary tables. Genes are given as human symbols even where the study used another organism, and not in the table's order.

Column: mmc1.pdf-0-Gene; mmc6.pdf-32-Gene
Genes (20): ACVR2A CALM2 CHKA COASY CSNK1D EFNA1 EFNA5 ERN2 MST1R NEK10 NME1 NMRK2 PIP5K1A PKDCC PLK1 PRKAR1A PRKAR1B RSKR WEE1 XYLB

Column: mmc1.pdf-0-Gene_Viablity; mmc6.pdf-32-Gene_Viablity
Genes (20): EPHB3 FASTKD2 FER GK5 GUCY2F HSPB8 MAP3K14 MAP3K20 MARK2 NME2 NME4 PALS1 PFKFB1 PLK1 RPS6KA6 RPS6KB2 RPS6KC1 TAB3 TTK WEE1

Column: mmc2.xlsx-CRISPR-KO_crRNA_library-Unnamed_1
Genes (744): AAK1 ABL1 ABL2 ACVR1 ACVR1B ACVR1C ACVR2A ACVR2B ACVRL1 ADCK1 ADCK2 ADCK5 ADK ADPGK AGK AK1 AK2 AK3 AK4 AK5 AK6 AK7 AK8 AK9 AKT1 AKT2 AKT3 ALDH18A1 ALK ALPK1 ALPK2 ALPK3 AMHR2 ANKK1 ARAF ATM ATP23 ATR AURKA AURKB AURKC AXL BCKDK BCR BEGAIN BLK BMP2K BMPR1A BMPR1B BMPR2 BMX BRAF BRD2 BRD3 BRD4 BRDT BRSK1 BRSK2 BTK BUB1 BUB1B CALM1 CALM2 CALM3 CAMK1 CAMK1D CAMK1G CAMK2A CAMK2B CAMK2D CAMK2G CAMK4 CAMKK1 CAMKK2 CAMKV CASK CDADC1 CDC42BPA CDC42BPB CDC42BPG CDC7 CDK1 CDK10 CDK11A CDK11B CDK12 CDK13 CDK14 CDK15 CDK16 CDK17 CDK18 CDK19 CDK2 CDK20 CDK3 CDK4 CDK5 CDK5R1 CDK5R2 CDK6 CDK7 CDK8 CDK9 CDKL1 CDKL2 CDKL3 CDKL4 CDKL5 CERK CERKL CERT1 CHEK1 CHEK2 CHKA CHKB CHUK CIB2 CILK1 CIT CKB CKM CKMT1A CKMT1B CKMT2 CKS2 CLK1 CLK2 CLK3 CLK4 CMPK1 CMPK2 COASY COQ8A COQ8B CPNE3 CRKL CSK CSNK1A1 CSNK1A1L CSNK1D CSNK1E CSNK1G1 CSNK1G2 CSNK1G3 CSNK2A1 CSNK2A2 CSNK2A3 CSNK2B DAPK1 DAPK2 DAPK3 DBF4 DCAKD DCK DCLK1 DCLK2 DCLK3 DDR1 DDR2 DGKA DGKB DGKD DGKE DGKG DGKH DGKI DGKK DGKQ DGUOK DLG1 DLG2 DLG3 DLG4 DLG5 DMPK DOLK DSTYK DTYMK DYRK1A DYRK1B DYRK2 DYRK3 DYRK4 EEF2K EFNA1 EFNA2 EFNA4 EFNA5 EFNB1 EFNB2 EFNB3 EGFR EIF2AK1 EIF2AK2 EIF2AK3 EIF2AK4 ELP1 EPHA1 EPHA10 EPHA2 EPHA3 EPHA4 EPHA5 EPHA6 EPHA7 EPHA8 EPHB1 EPHB2 EPHB3 EPHB4 EPHB6 ERBB2 ERBB3 ERBB4 ERN1 ERN2 ETNK1 ETNK2 FAM20A FAM20B FAM20C FASTK FASTKD1 FASTKD2 FASTKD3 FASTKD5 FCSK FER FES FGFR1 FGFR3 FGFR4 FGFRL1 FGGY FGR FLT1 FLT3 FLT4 FN3K FN3KRP FRK FYN GAK GALK1 GALK2 GCK GK GK2 GK5 GLYCTK GNE GRK1 GRK2 GRK3 GRK4 GRK5 GRK6 GRK7 GSK3A GSK3B GUCY2C GUCY2D GUCY2F GUK1 HASPIN HCK HIPK1 HIPK2 HIPK3 HIPK4 HK1 HK2 HK3 HKDC1 HSPB8 HUNK HYKK IDNK IGF1R IKBKB IKBKE IKBKG ILK INSR INSRR IP6K1 IP6K2 IP6K3 IPMK IPPK IRAK1 IRAK2 IRAK3 IRAK4 ITK ITPK1 ITPKA ITPKB ITPKC JAK1 JAK2 JAK3 KALRN KCNH2 KCNH8 KDR KHK KIT KNDC1 KSR1 KSR2 LATS1 LATS2 LCK LIMK1 LIMK2 LMTK1 LMTK2 LMTK3 LRGUK LRRK1 LRRK2 LTK LYN MAGI1 MAGI2 MAGI3 MAK MAP2K1 MAP2K2 MAP2K3 MAP2K4 MAP2K5 MAP2K6 MAP2K7 MAP3K1 MAP3K10 MAP3K11 MAP3K12 MAP3K13 MAP3K14 MAP3K15 MAP3K19 MAP3K2 MAP3K20 MAP3K3 MAP3K4 MAP3K5 MAP3K6 MAP3K7 MAP3K8 MAP3K9 MAP4K1 MAP4K2 MAP4K3 MAP4K4 MAP4K5 MAPK1 MAPK10 MAPK11 MAPK12 MAPK13 MAPK14 MAPK15 MAPK3 MAPK4 MAPK6 MAPK7 MAPK8 MAPK9 MAPKAPK2 MAPKAPK3 MAPKAPK5 MARK1 MARK2 MARK3 MARK4 MAST1 MAST2 MAST3 MAST4 MASTL MATK MELK MERTK MET MINK1 MKNK1 MKNK2 MLKL MOK MOS MPP1 MPP2 MPP3 MPP4 MPP7 MST1R MTOR MUSK MVK MYLK MYLK2 MYLK3 MYLK4 MYO3A MYO3B N4BP2 NADK NADK2 NAGK NEK1 NEK10 NEK11 NEK2 NEK3 NEK4 NEK5 NEK6 NEK7 NEK8 NEK9 NIM1K NLK NME1 NME2 NME3 NME4 NME5 NME6 NME7 NME8 NME9 NMRK1 NMRK2 NPR1 NPR2 NRBP1 NRBP2 NRK NTRK1 NTRK2 NTRK3 NUAK1 NUAK2 OBSCN OXSR1 PACSIN1 PACSIN2 PACSIN3 PAK1 PAK2 PAK3 PAK4 PAK5 PAK6 PALS1 PANK1 PANK2 PANK3 PANK4 PAPSS1 PAPSS2 PASK PBK PCK1 PCK2 PDGFRA PDGFRB PDGFRL PDIK1L PDK1 PDK2 PDK3 PDK4 PDPK1 PDXK PEAK1 PFKFB1 PFKFB2 PFKFB3 PFKFB4 PFKL PFKM PFKP PGK1 PGK2 PHKA1 PHKA2 PHKB PHKG1 PHKG2 PI4K2A PI4K2B PI4KA PI4KB PIK3C2A PIK3C2G PIK3C3 PIK3CA PIK3CB PIK3CD PIK3CG PIK3R1 PIK3R2 PIK3R3 PIK3R4 PIK3R5 PIK3R6 PIKFYVE PIM1 PIM2 PIM3 PINK1 PIP4K2A PIP4K2B PIP4K2C PIP5K1A PIP5K1B PIP5K1C PIP5KL1 PKDCC PKIA PKIB PKIG PKLR PKM PKMYT1 PKN1 PKN2 PKN3 PLK1 PLK2 PLK3 PLK4 PLK5 PMVK PNCK PNKP POMK PPIP5K1 PPIP5K2 PRAG1 PRKAA1 PRKAA2 PRKAB1 PRKAB2 PRKACA PRKACB PRKACG PRKAG1 PRKAG2 PRKAG3 PRKAR1A PRKAR1B PRKAR2A PRKAR2B PRKCA PRKCB PRKCD PRKCE PRKCG PRKCH PRKCI PRKCQ PRKCSH PRKCZ PRKD1 PRKD2 PRKD3 PRKDC PRKG1 PRKG2 PRKX PRP4K PRPS1 PRPS1L1 PRPS2 PSKH1 PSKH2 PSTK PTK2 PTK2B PTK6 PTK7 PXK RAF1 RBKS RET RFK RIOK1 RIOK2 RIOK3 RIPK1 RIPK2 RIPK3 RIPK4 RNASEL ROCK1 ROCK2 ROR1 ROR2 ROS1 RPS6KA1 RPS6KA2 RPS6KA3 RPS6KA4 RPS6KA5 RPS6KA6 RPS6KB1 RPS6KB2 RPS6KC1 RPS6KL1 RSKR RYK SBK1 SBK2 SBK3 SCYL1 SCYL2 SCYL3 SGK1 SGK2 SGK3 SHPK SIK2 SIK3 SLK SNRK SPEG SPHK1 SPHK2 SRC SRMS SRPK1 SRPK2 SRPK3 STK10 STK11 STK16 STK17A STK17B STK24 STK25 STK26 STK3 STK31 STK32A STK32B STK32C STK33 STK35 STK36 STK38 STK38L STK39 STK4 STK40 STKLD1 STRADA STRADB SYK TAB1 TAB2 TAB3 TAF1 TAF1L TAOK1 TAOK2 TAOK3 TBCK TBK1 TEC TEK TESK1 TESK2 TEX14 TGFBR1 TGFBR2 THNSL1 TIE1 TJP1 TJP2 TJP3 TK1 TK2 TKFC TLK1 TLK2 TNIK TNK1 TNK2 TNNI3K TP53RK TPD52L3 TPK1 TRIB1 TRIB2 TRIB3 TRIM24 TRIM27 TRIM28 TRIM33 TRIO TRPM6 TRPM7 TRRAP TSKS TSSK1B TSSK2 TSSK3 TSSK4 TSSK6 TTBK1 TTBK2 TTK TTN TWF1 TWF2 TXK TYK2 TYRO3 UCK1 UCK2 UCKL1 UHMK1 ULK1 ULK2 ULK3 ULK4 VRK1 VRK2 VRK3 WEE1 WEE2 WHR1 WNK1 WNK2 WNK3 WNK4 XYLB YES1 ZAP70
